Source: Rummagene, which extracts columns of genes from supplementary tables. Genes are given as human symbols even where the study used another organism, and not in the table's order.

Genes (919): SRPX2 HPDL ATP1A1 UBE2A KCNB1 WDR73 STRADA SLC35A1 FBXL4 SATB1 PARP6 CCND2 SLC25A19 BCAS3 GNAQ PPP2CA COG4 NDP LIPT2 DBT EIF4A2 HAX1 RFT1 UFSP2 ATP2B1 EIF3F MBOAT7 PIGO MATN4 ZMYND8 COQ2 GATM TUBA1A SMS FUT8 SPTBN1 CEP85L UGDH RAB3GAP1 HCN2 HNRNPU PHF6 GABRG1 ALDH7A1 NDE1 GRIN2A SLC6A1 ADPRS EEF1B2 IDH2 CACNA1C SHROOM4 GNAI1 ZMYM2 SERPINI1 VPS13A H3-3A FGF12 ARF3 ST3GAL3 CACNB4 KDM5C TBC1D20 LSS ADGRL1 KCNC2 TCEAL1 PAFAH1B1 EIF2A PEX3 GFM1 LAMA2 HEATR5B HNRNPR ALG8 SLC31A1 TUBGCP2 CAMSAP1 NUBPL LARS1 PEX5 NEU1 GABRD STX1B PIK3CA PABPC1 PLPBP INO80 KAT5 CHRNB2 ZNF335 KCTD7 TREX1 ALX4 FBXO11 PCDH12 BRAT1 MYT1L USP7 PMPCB DNAJC5 PLCB1 DYRK1A KCND3 TDP2 TUBB3 GTPBP3 HCN4 MFF ATRX CACNA1I CASR KIF1A QDPR SUCLA2 NAA10 SPTBN4 TUBA8 NSF DHX16 CREBBP CIC COX11 HTRA2 NDUFAF3 GAD1 THG1L LMNB2 MTHFR SEC31A SETD5 SATB2 GALNT2 KCNC1 DHPS SHH MED11 SCN3A GABRG2 AGO1 EARS2 OTUD5 GLB1 USP18 SLC25A1 OCLN FOXG1 TNK2 TRPM6 SUOX PSAT1 DNM1L EIF2S3 SLC9A6 CELF2 HOXA1 ASNS TUBG1 FGFR3 NSD1 HECW2 KLHL20 TSEN15 CPA6 CHD4 KCNQ2 ATAD1 FGF13 SLC6A8 MAP1B KDM4B HEPACAM TFE3 ARX PMM2 EIF2B4 FOLR1 BSN RAC3 EIF2B1 CSNK2B FH ADSL HLCS VPS11 IKBKG CTNNA2 GFAP STXBP1 SEMA6B SCO2 DLG4 ACOX1 PEX1 GLI3 LIG3 CHRNA2 CSTB NDUFS2 PEX6 CDC42BPB ALG10 TIMM50 COX15 APC2 NEUROD2 TUBB4A SCO1 MAST3 GLRA1 PIGU ARID1B CTSF C2orf69 HMGCL PHGDH CC2D2A PPP2R1A CACNA1A PAH MECP2 PIGA WASF1 CAMK2B NDUFS7 GRIA3 C12orf57 FUCA1 UBR7 MINPP1 EEF1A2 BRAF RNASEH2B SETD1B DMXL2 WARS2 RARS2 TBC1D24 RAB11B PTEN KCND2 CACNA2D1 PEX2 GTPBP2 FTL MAF AGO3 BSCL2 BTD KAT8 AARS2 PRPF8 NDST1 AARS1 GABRA1 PUM1 MFSD8 RNASEH2C CLCN2 CRELD1 CCM2 SCN9A DCX OTX2 SLC46A1 KCNN3 LAMC3 ALG12 PEX19 KPTN PIK3C2B PRRT2 PIGW WWOX MOCS1 ASAH1 PGAP3 RNF13 ABCA2 PDHX TBX19 ASXL3 SETBP1 KRAS ISCA1 GALC TUBB2B SLC16A2 BCL11A ASH1L CYP27A1 AIMP1 ATP6V0A1 TSPYL1 LGI1 PNKP DOCK7 FARS2 NRROS PSAP GNAO1 FASTKD2 SLITRK2 PSPH VLDLR MLC1 CDKL5 CLN3 U2AF2 ALG11 TGIF1 ZEB2 PHACTR1 GUF1 TRAF7 COX10 KCNT2 ASPNAT AP2M1 EXOSC3 MED13L GRIA4 CLCN3 DEAF1 PIGK GOSR2 HSPD1 GCSH NDUFA2 CHKA POMGNT1 NEXMIF ZBTB18 DDC ALG3 NPRL2 SCAF4 KARS1 CHRNA4 CAD CARS2 RAB11A RANBP2 ADD1 ABAT GLRA2 NBEA D2HGDH KCNA2 PDSS2 ARFGEF2 MBD5 RNASEH2A OXR1 CPSF3 ADARB1 DTYMK DPAGT1 KIFBP SNAP25 COG7 SCARB2 KMT2D CNPY3 TRIP13 SZT2 COL4A1 ALPL ATN1 DPM2 PIGC RNF113A RNASET2 FOXRED1 ASTN1 KCNAB3 PEX10 CNTNAP2 STAG1 MAST1 NUS1 AP1G1 TBCK ALKBH8 PARS2 SCN8A WDR45 FAM50A XK KCNN2 KCTD3 HERC2 CUX2 PCDH19 SMARCC2 NDUFA11 DNAJC6 CPLX1 SV2B PCDHB4 LNPK CNTN2 TNPO2 PI4K2A IER3IP1 PRICKLE2 PACS2 ANKRD11 FRMD5 PPP3CA DHDDS BET1 NDUFA8 IFIH1 SPR PSMB8 CLTC EIF2B2 ODC1 BPTF MANBA SLC6A5 SYNGAP1 NDUFS6 ANKRD17 GABRB2 NECAP1 PCCB YWHAG UFC1 GAMT FAR1 ADRA2B CLN5 ZMYND11 BOLA3 SPEN HACE1 RMND1 CLDN5 HEXA NDUFAF4 CHD3 PIGT EFTUD2 RAB18 GATAD2B GRIN1 PIGG MACF1 CCDC186 RYR3 CWF19L1 TSC2 RALGAPB BCORL1 TMEM163 UGP2 STX1A TAF8 RORB ZIC2 FKTN TSFM SLC35A3 ADAR IQSEC2 ATP6AP2 GPHN FIG4 STARD7 PNPO NOTCH3 SLC39A8 HPRT1 NDUFA6 ATP1A3 KCNT1 GLUL RELN AGMO SLC2A1 RBL2 COG6 UMPS SLC1A4 AP3B2 ALG1 ACTG1 RAB3GAP2 ALG9 TMEM106B PEX7 ATP13A2 DPYD CACNA1H KIF5C ATP5PO PURA ALG6 CSNK2A1 NHLRC1 FZR1 SUCLG1 P4HTM MCM3AP GLYCTK GABRA6 ADAM22 TRAPPC6B PLA2G6 NID1 RTTN LIPT1 PIGV WDR26 GABBR1 TXN2 GRN NTRK2 MAPK8IP3 GABRB1 DHCR24 SNX27 KATNB1 PIGP PET100 NUP214 AKT1 CHD5 KMT2E CUL4B FKRP UBA5 GABRA3 PRICKLE1 NACC1 DPM1 AFG3L2 MOGS RRM2B SIK1 ATP5F1A GRM7 ACTL6B AP4B1 AFG2A OTUD7A OSGEP EIF2AK2 RALGAPA1 RNF2 UNC80 WDR37 KCNMA1 MAP2K1 UFM1 DPH5 GNB1 CASK PNPT1 CTSD ITPA ZDHHC15 DARS2 ZMIZ1 COQ9 CNKSR2 PLAA TUBB LMNB1 SLC45A1 TRPM3 SLC7A6OS UBE3A SAMHD1 CLPB NEDD4L DEGS1 FLNA MED12 KMT5B AMT PIGS GRIN2D KPNA7 NDUFAF5 SEPSECS ALG13 PCDHGC4 ATP6V1B2 ALDH5A1 EPG5 ARF1 EXOC7 RPIA GLUD1 POLG TELO2 SCN1A MYCBP2 SCAMP5 DENND5A TIAM1 SLC13A5 PTCH1 NDUFS8 GNB2 TRAPPC4 POMT2 GOT2 TCF4 WNK3 STEEP1 BLTP1 KCNA1 PLXNA1 MED27 TBC1D2B ARV1 YIF1B AMPD2 GNB5 POLG2 VAMP2 ENTPD1 PGM3 GBA1 COQ4 PACS1 CAPRIN1 ATP7A DEPDC5 OGT NAGLU NDUFA1 CBL ATP6V0C PPT1 RUSC2 MICAL1 COLGALT1 LETM1 WDR45B MDH1 UNC13B EMX2 MT-CO3 COL18A1 TSEN2 HRAS SGSH VARS1 DDX3X PTPN23 CACNA1E MDH2 DHX30 DHFR SLC35A2 NCDN EML1 RHOBTB2 AFG2B STIL LMAN2L KCNK4 TRA2B CACNA1D FBXO28 SMC1A YIPF5 NPRL3 TUBGCP6 SAMD12 PRDM8 ZDHHC9 DALRD3 LMBRD2 MAGI2 SPTAN1 ELOVL4 STAMBP BCKDHA SMARCA2 TRRAP NDUFAF2 SCN1B LIAS FRRS1L SEC24D ROGDI KCNQ5 PIGQ TRAPPC12 RALA TRPC3 FCSK MOCS2 GRIK2 TSEN54 ASPA EIF2B3 KCNH1 DNAH14 H3-3B VPS50 FDFT1 TXNRD1 PGAP2 GM2A EIF2B5 GSS SLC1A3 KIF5A TBCD KCTD13 ALG14 BCKDHB IRF2BPL RNH1 NOVA2 CHD2 TUBA3E NDUFV1 SLC1A2 GABRA5 CACNA2D2 GABRA2 SLC5A6 NR4A2 VPS4A CCDC88C AFF3 RYR2 KCNH5 ETHE1 TUBB2A HSD17B4 MPDU1 CHRM1 DAB1 TMEM222 POMT1 SCN2A OSTC MADD ARG1 MAP2K2 NSDHL SYNCRIP HNRNPH2 RUBCN HID1 OGDHL NARS2 UBAP2L PAK1 CACNA1G EMC10 KCNJ11 NRAS SDHA CCDC88A OPHN1 HEXB PGM2L1 PIGB GLS RARS1 CSNK1E NDUFV2 CLN8 SLC38A3 SLC4A4 NDUFS4 PTS PPP1CB SMARCA4 GLDC NAGA LYST TMX2 AKT3 CRH POLR3B NDUFA10 JAKMIP1 COL4A2 GAL POU3F3 SMARCB1 CDK19 EXOSC8 GABBR2 SLC25A22 DYNC1H1 KIF2A CLCN6 CSNK1G1 GCH1 GABRB3 BAP1 RORA GLRB NGLY1 EFHC1 CYFIP2 TET3 MMADHC SIX3 ST3GAL5 CRPPA EHMT1 ADGRV1 CAMK2G NARS1 ATP1A2 ZNF526 SLC12A5 DMBX1 SURF1 HCCS ARHGEF9 ZNHIT3 SETD1A CERS1 PPIL1 CLCN4 TSEN34 BLOC1S1 VARS2 ZNF142 TRAK1 SYNJ1 ATP6V1A OTUD6B PCLO PLK1 WDR62 GRIN2B PPFIBP1 ESAM MEF2C PEX13 ATP6V0A2 MTHFS BCS1L MAPK10 TANGO2 ALG2 CTU2 PTF1A CAMLG TPP1 PDHA1 MTR NAPB PRODH SCN2B RTN4IP1 MED17 TSC1 KCNJ10 DROSHA CAMK2A CUL3 SYN1 SNIP1 NRXN1 AIMP2 HCN1 PCCA DOLK PIDD1 KIF4A SLC32A1 NDUFS1 MYO1H TANC2 EXT2 NSRP1 TMTC3 SLC22A5 TRAPPC2L DNM1 CACNA1B PRMT7 CNNM2 GRIA2 TBL1XR1 PIGH DHCR7 PEX12 MTOR TARS2 KCNQ3 TRAPPC10 SLC6A19 MMACHC TRIM8 DIAPH1 TMEM70 PCYT2 ADAT3 LARGE1 ADGRG1 SLC25A12 COG8 HCFC1 DLL1 EPM2A PIK3R2 COQ6 ARFGEF1 PIGN CPT1A CLN6 GPAA1
Column: 41598_2024_57976_MOESM1_ESM.xlsx-Sup_2-Supplementary_Table_2

Genes (919): DYNC1H1 SMS SLC12A5 RALGAPA1 LAMA2 RYR2 OXR1 TUBG1 CHD5 TRIM8 RORA DTYMK RAB3GAP1 GRIN2D BLOC1S1 GABBR1 SCARB2 NUBPL SLC5A6 ALX4 COX11 PPP1CB NOVA2 FBXO11 GABRB2 OSTC VARS1 SMARCB1 UBR7 HLCS PIGS CLN8 SCN8A ACTL6B HCCS ATP1A1 MCM3AP KCNT1 PEX13 GABRG1 MFF ADAM22 PCDHB4 PLAA KCNC2 DOLK TRPM6 ST3GAL5 OTX2 HRAS NPRL2 BCORL1 KPNA7 TNK2 CLCN3 GRIA4 CPA6 STAMBP FARS2 PURA HEATR5B PEX3 UFSP2 CLN5 CSNK1G1 SGSH AP3B2 MED12 RMND1 ZDHHC9 KMT2E NEDD4L KCNN3 EPM2A TUBB2A EIF2B2 GALC ZBTB18 NDUFAF2 MDH2 RAB11B KCNJ11 HOXA1 PIGC RNASEH2C PGAP2 GRN SNX27 RARS2 HECW2 ST3GAL3 AIMP2 C2orf69 PHACTR1 HACE1 CAMK2A KARS1 TRIP13 OTUD5 GLRA2 HSPD1 ALG11 CCND2 KCNA1 TANGO2 ASPA PDHX MICAL1 EIF2S3 GTPBP3 POMT2 KCNQ5 BTD FBXO28 GLRB OGDHL ARG1 TRAPPC6B BCAS3 EXOSC8 COQ6 TAF8 HEXA WDR45 CTU2 SCO1 VPS50 WWOX PRMT7 ALG1 DYRK1A ALG10 TBCD PLXNA1 DHCR24 SNAP25 CACNA2D2 CC2D2A SLC31A1 TANC2 NDE1 VPS11 UBE2A ZNF335 GOT2 GNAO1 NDST1 PUM1 CNNM2 FGF12 MACF1 NACC1 ATP6V0A2 MOCS1 PDSS2 TIAM1 TRPC3 EFTUD2 SURF1 HERC2 TBX19 PLCB1 OCLN FAM50A SMARCA2 MAP2K2 PSPH SEPSECS PPIL1 RTN4IP1 COLGALT1 DDC NUP214 MTOR DMBX1 PACS2 USP18 ADGRV1 COQ4 PPT1 GNAQ CDK19 SLC6A8 PIK3CA AKT3 STEEP1 SLC4A4 EMC10 SLC2A1 SLC1A2 FGFR3 SPTBN4 MECP2 CRELD1 ASXL3 PSAP CDC42BPB SCN9A KIFBP DNM1 MYCBP2 SCAF4 TUBB VPS13A NECAP1 GABBR2 MAGI2 TRAPPC10 CHD3 TRAPPC2L ABAT LIPT1 TXNRD1 SEMA6B DLG4 ADAR SIX3 DPYD COQ9 PRRT2 TRAF7 RNF2 VAMP2 TELO2 PPFIBP1 TRAK1 UNC80 NDUFAF4 PCYT2 RAC3 LSS RYR3 CAMK2G MED13L GRIN2A CLCN2 CPT1A GRIN1 IRF2BPL NEUROD2 TIMM50 PIGP HCN4 NDP CLCN6 GAMT ZMYM2 SPTAN1 CHRM1 PLA2G6 KIF2A DPH5 PIGO TUBB3 TUBB2B ARX PCCA ADGRG1 TCEAL1 NHLRC1 CACNA1B MATN4 ZNF142 KDM4B P4HTM SCN3A WARS2 FAR1 CSTB COG8 NBEA CTSD MAST1 RORB PCDH19 SEC31A CLCN4 SHH SLC7A6OS POU3F3 YIF1B KCNB1 PRICKLE2 RAB18 GABRA5 CACNA1H PTEN SMARCC2 STRADA PIGT POMGNT1 PEX10 ATRX GATM BAP1 PARP6 RTTN CACNA1A SPEN CREBBP BET1 PIK3R2 LARGE1 RFT1 STX1B BSN EIF2AK2 SLC35A3 ADPRS GAL DHDDS CAMK2B AARS1 PRDM8 DIAPH1 ZNF526 SYN1 MPDU1 GABRA2 RNASEH2B CACNA1G CAMLG NPRL3 PABPC1 KDM5C DNAJC5 GABRB3 GABRA1 AGO3 FTL ALG6 HNRNPH2 CELF2 CCDC88C ARHGEF9 GATAD2B CNTN2 GLUD1 BPTF DPAGT1 NARS2 UFC1 ZDHHC15 TXN2 EML1 TUBB4A FKRP NDUFAF3 BCKDHB HCN2 WASF1 DCX MANBA PCCB RNH1 XK NDUFAF5 ZEB2 PAK1 ESAM EFHC1 SRPX2 RALGAPB SV2B CYFIP2 SLITRK2 MYO1H PIGK CCDC186 CACNB4 COL18A1 PEX19 CCM2 RPIA BSCL2 KCNA2 PNPO HEXB EXOC7 KCNT2 PPP3CA TSPYL1 ATN1 NDUFS7 ATAD1 APC2 CBL ADAT3 GSS PACS1 CLN6 KCNMA1 KCNC1 TCF4 ATP6V1A MED27 EXOSC3 LNPK ODC1 NARS1 NSDHL NGLY1 TMEM106B CHKA NDUFS8 GABRD KCNQ3 KAT8 IDH2 KRAS ALG2 BCKDHA FBXL4 MDH1 PAH GPHN NAGLU TRRAP PET100 POLG EIF2A MAF DENND5A TUBA1A SLC6A1 KIF1A DALRD3 AIMP1 LAMC3 AFG2A NAGA TMX2 CHRNA4 MYT1L GRIA3 BRAF PEX1 TUBA8 CTNNA2 SMARCA4 SATB2 NDUFA10 ROGDI OTUD6B CTSF ATP13A2 CNTNAP2 PPP2CA TBL1XR1 MTR EIF2B1 ELOVL4 NEXMIF UBE3A ADSL CEP85L MOGS LMNB1 AGMO ATP6V1B2 PGAP3 RAB3GAP2 PTCH1 DNAH14 LMAN2L DMXL2 MAP1B DEGS1 TDP2 CPLX1 SYNJ1 TUBA3E SUOX LGI1 ATP6AP2 ZMYND8 WDR62 ZMYND11 OSGEP D2HGDH FRMD5 PTF1A TET3 PRODH CAPRIN1 ATP2B1 ARFGEF1 COL4A1 WDR26 NDUFS2 ANKRD17 ASNS TSEN54 GABRG2 LIG3 FDFT1 AP2M1 CACNA1D DPM1 NDUFA8 RRM2B MADD NDUFS6 AMPD2 BCL11A ALG8 MLC1 TMEM70 ZIC2 KPTN SLC39A8 PCDHGC4 CACNA2D1 SCN1B TBCK ATP1A3 COG4 PIGU CAMSAP1 RNF113A BOLA3 WDR45B STAG1 SLC25A1 KCNN2 TSEN15 COL4A2 GAD1 PI4K2A GNAI1 DROSHA ARF3 EEF1B2 STARD7 NUS1 CWF19L1 HMGCL NRROS RALA PEX6 INO80 NOTCH3 PIK3C2B NAA10 SLC13A5 MED17 NSF NR4A2 H3-3B BCS1L KCNH5 PCLO CUL3 PSAT1 PEX7 HCN1 RNF13 SYNGAP1 CLN3 FOLR1 EIF4A2 SETBP1 EHMT1 MFSD8 SCN2B CASR KCND3 HNRNPU SLC9A6 GM2A PHF6 ADRA2B BLTP1 RHOBTB2 MBD5 GABRA6 ATP1A2 CHD2 PEX12 HPRT1 SLC35A1 QDPR LETM1 PRICKLE1 NDUFV2 LYST GLRA1 CLDN5 GCH1 KCNH1 TSC2 CNPY3 GLUL NDUFV1 ALDH7A1 AKT1 NTRK2 FGF13 KCNJ10 LMBRD2 PIGW FUT8 UMPS SETD5 THG1L CARS2 CIC CCDC88A PIGG EIF3F TSC1 SLC46A1 LIAS SIK1 DOCK7 HTRA2 GUF1 PSMB8 CLTC HEPACAM OTUD7A SYNCRIP FRRS1L ADD1 PIGH SLC45A1 STXBP1 PIGV NDUFA2 MOCS2 SPR FUCA1 KMT5B NDUFA6 DNM1L COX15 FLNA PIGN VPS4A SERPINI1 TUBGCP2 POLG2 CUL4B EIF2B4 GABRB1 CNKSR2 EARS2 RNASET2 SATB1 ADARB1 TSFM DLL1 AP4B1 AFG2B RBL2 NRAS EMX2 CAD GRIN2B TRA2B CPSF3 PGM2L1 CUX2 RELN ZNHIT3 TSEN34 ASH1L GNB2 GLB1 KIF4A MEF2C ATP6V0A1 NSRP1 HNRNPR NDUFS1 FKTN TPP1 ATP6V0C MED11 HCFC1 PIGQ GOSR2 CACNA1C GABRA3 AP1G1 EIF2B3 DEAF1 LARS1 GRIA2 CACNA1E ARFGEF2 POMT1 CSNK1E KCTD7 UNC13B MTHFS SLC6A5 SETD1B SCN2A TRAPPC4 SLC32A1 ATP7A KCTD13 NDUFA1 CSNK2B ACTG1 SDHA SLC1A3 ATP5F1A ABCA2 ALG13 STIL PMM2 DARS2 C12orf57 PCDH12 GNB5 AMT KCNAB3 TSEN2 KCND2 DDX3X TMEM222 SLC6A19 FOXG1 RAB11A ANKRD11 RANBP2 TFE3 HPDL WDR37 CERS1 DHFR SLC25A22 OGT DNAJC6 GLYCTK ISCA1 GRIK2 TBC1D24 GLS PAFAH1B1 SLC1A4 RNASEH2A TMEM163 PNKP GLDC SLC38A3 CASK COG6 MAPK10 CHRNB2 SCN1A SZT2 GTPBP2 CRPPA PIGB SEC24D EIF2B5 PLPBP DHCR7 TRAPPC12 NEU1 ETHE1 OPHN1 DHX16 MMACHC WDR73 ALDH5A1 NSD1 NAPB ADGRL1 FASTKD2 GBA1 PEX5 ATP5PO PARS2 SCAMP5 TGIF1 TBC1D2B ALPL FZR1 ALKBH8 IFIH1 SPTBN1 EEF1A2 ACOX1 CHD4 PDHA1 DPM2 ARF1 ASAH1 SUCLA2 CDKL5 COX10 SAMHD1 ALG9 ARV1 AARS2 TBC1D20 KCNK4 BRAT1 H3-3A KAT5 GNB1 SHROOM4 CSNK2A1 ALG3 PPP2R1A DAB1 CLPB FCSK KATNB1 ENTPD1 CHRNA2 PMPCB ASPNAT KIF5C MINPP1 JAKMIP1 ALG12 SLC16A2 SLC22A5 PTPN23 NDUFS4 KCTD3 AFG3L2 GCSH CRH SMC1A CACNA1I PIDD1 POLR3B TRPM3 SLC25A19 MAST3 HID1 DEPDC5 NID1 MBOAT7 YIPF5 RUSC2 ITPA DBT TMTC3 IKBKG MMADHC MTHFR AGO1 GRM7 IER3IP1 DHX30 KMT2D NDUFA11 GALNT2 ASTN1 FIG4 PRPF8 SETD1A YWHAG EXT2 SLC25A12 STX1A IQSEC2 WNK3 MAPK8IP3 QARS1 COG7 SNIP1 KCNQ2 HSD17B4 TUBGCP6 CYP27A1 SARS1 ALG14 KLHL20 UBAP2L LIPT2 VARS2 PGM3 VLDLR PLK1 NCDN GFAP PEX2 ARID1B PIGA PHGDH USP7 DHPS GFM1 RUBCN TREX1 SUCLG1 SLC35A2 LMNB2 FH SAMD12 EPG5 U2AF2 FOXRED1 PNPT1 RARS1 PTS ZMIZ1 UGDH COQ2 KIF5A GLI3 MAP2K1 UFM1 AFF3 NRXN1 HAX1 TNPO2 GPAA1 UGP2 TARS2 UBA5
Column: 41598_2024_57976_MOESM1_ESM.xlsx-Sup_2-Unnamed_2

Genes (685): CLN3 ATP6V1A KCNT1 ABAT CHRNA2 PEX19 VPS4A VPS13A LIPT2 RTTN UBAP2L KCNJ10 ADAR GNB1 EXT2 IFIH1 NPRL2 ALKBH8 MAF MAP2K2 TBX19 KDM5C ATP7A PET100 GRIK2 RORA EMC10 CEP85L TRPM6 ALG14 TBL1XR1 DHX30 PIGK GRIA2 ALPL AKT3 SLC46A1 SNAP25 CHD3 PNPT1 ALG8 PPT1 RNASET2 NEUROD2 ELOVL4 PIK3CA PEX6 DBT KCNJ11 ATP6AP2 YIPF5 SUOX PIGG KCNN2 EPG5 TCF4 NCDN ISCA1 AP4B1 MECP2 PIGT PPP3CA NDUFA1 PIGB TPP1 LARS1 AMPD2 RFT1 TSC1 MADD CPSF3 BCKDHA CNTNAP2 SLC6A19 STAMBP STRADA CHD5 PCCA SLC6A8 SLC9A6 ARF3 EXOSC3 PDHA1 ZDHHC9 TDP2 NOVA2 GOSR2 CREBBP ATN1 WDR37 GAMT EIF3F KMT2D DEGS1 DNM1 WASF1 FBXO28 SPTAN1 GNAI1 POMT1 KMT2E CLTC ATP6V0C PURA FUCA1 CHKA TSC2 GOT2 CNPY3 RELN MTHFS HCFC1 PNPO GALC D2HGDH NEXMIF PIGS SYNGAP1 QDPR SPR ADSL ZEB2 MFF TUBB3 TNPO2 MACF1 SMC1A PI4K2A TUBA1A KCNA2 ZMYND11 PAH TBC1D24 PCCB DDX3X SLC1A3 TUBG1 NSDHL NDUFS4 MINPP1 PIGH PEX5 SPTBN1 RNASEH2C CDK19 RHOBTB2 KIF1A UMPS PIGA CPA6 NDUFA10 WDR45 KCND2 DPYD ASTN1 NEDD4L SZT2 FGFR3 SATB2 ARID1B ALG1 SCARB2 PIGO PIGW GABRB1 HEXA DCX ARFGEF2 KCNA1 VAMP2 CSNK2B CACNA1E MBOAT7 PAFAH1B1 KDM4B DYNC1H1 RNF113A KRAS RALA ALG11 NDST1 CERS1 PLCB1 STEEP1 SCN2A PIDD1 KPTN AKT1 CNNM2 SMARCA2 BCS1L GABRD KCNH5 ASAH1 ST3GAL5 VPS11 ALDH7A1 COQ4 ZNF335 UBE3A FRRS1L TUBGCP6 ALG13 GCH1 BLTP1 FOXRED1 PNKP CELF2 NDUFAF5 DLL1 RARS1 HNRNPR LIAS SLC12A5 SLC38A3 CIC SLC25A1 GALNT2 SLC13A5 DEAF1 NARS2 SETD1B ADGRG1 SLC1A4 DLG4 OPHN1 CHRNA4 PCDH12 CAMK2B SLC35A2 FBXL4 GPHN SLC32A1 NRXN1 HECW2 UBE2A CCDC88A FAR1 TUBB KIF5A PIGU CTSF FASTKD2 HNRNPH2 SCAMP5 C12orf57 UBA5 RAC3 COL18A1 SETD5 BTD PARS2 CACNA1C PPP2CA TREX1 EIF2S3 QARS1 TSPYL1 PIGV NR4A2 MED17 TUBB4A MED27 ASH1L SNX27 NEU1 EIF2B3 ROGDI PEX12 NDE1 BAP1 DTYMK ANKRD11 TMX2 NACC1 OCLN TRRAP GLUD1 P4HTM MFSD8 GLB1 CLCN4 POLR3B EHMT1 DDC SLC6A1 PGAP3 CACNA1A PCDH19 CAD SLC39A8 RALGAPA1 HID1 SCN8A GRIA3 PEX1 GABRA2 SPTBN4 DOCK7 DOLK PRMT7 EPM2A GAD1 ATP6V0A2 CLPB ARV1 NTRK2 CTNNA2 UNC80 CHRNB2 NHLRC1 PEX7 POMGNT1 MTHFR CLN5 FARS2 TRIM8 GFAP DYRK1A SMARCC2 TARS2 HCN1 FGF13 NAGA SLC2A1 ASNS STX1A GCSH KCNB1 EFTUD2 GRM7 ADPRS HLCS NARS1 CACNA1I H3-3A ARF1 TIAM1 TMTC3 AFG2B PTS FUT8 EIF4A2 WARS2 UFSP2 TUBGCP2 SUCLA2 ARX RRM2B NDUFAF2 DNM1L FRMD5 RAB11B LGI1 WDR45B FOXG1 CACNA1G MAP1B DPAGT1 ATP1A3 PAK1 SETBP1 EEF1A2 OXR1 OTUD6B SIK1 CLDN5 CAMSAP1 ATRX HEXB TRAPPC10 ASPA MPDU1 ATP1A2 GABRB3 SMS ZNF142 TRPM3 ZBTB18 PTPN23 MEF2C MBD5 GLYCTK CHD4 EIF2B2 DHPS ZNHIT3 NUP214 SHH AIMP1 COQ9 TMEM163 STXBP1 ADAM22 SEPSECS KCTD3 HTRA2 PDHX CC2D2A ATP2B1 PHF6 TRA2B GLUL MAST1 EEF1B2 SLC1A2 HSPD1 DPM1 TRAPPC4 SYNJ1 CACNA2D2 MED11 PUM1 WDR26 TAF8 UGDH ATP13A2 NDUFV1 VARS2 PIGP AGMO COQ2 CLCN3 ARHGEF9 GRIA4 SERPINI1 SHROOM4 TIMM50 VARS1 HACE1 PSAP SGSH IER3IP1 FKTN EIF2B1 PRRT2 CHD2 TBCK AMT POLG AFG2A COX11 ACTL6B RTN4IP1 HNRNPU SLC25A22 PMM2 OGDHL KLHL20 MOCS1 HAX1 PPP2R1A SLC25A12 C2orf69 CAMK2A AGO1 SYN1 TANGO2 MYT1L CACNA1D KCNK4 YWHAG FZR1 PLK1 ATP6V0A1 SMARCB1 TSEN2 GFM1 HCN2 LMBRD2 COL4A1 PACS1 TFE3 CLN6 BPTF FH ADARB1 TUBB2B PLXNA1 COL4A2 WWOX KCND3 BCAS3 PIGQ GRIN2B RNASEH2A FDFT1 KAT5 SURF1 LAMA2 EML1 DHCR24 PRICKLE2 MED13L PIGN GABRG2 ANKRD17 ARG1 KIF5C GPAA1 UBR7 AARS1 CYFIP2 ARFGEF1 CTSD KCNT2 TUBB2A FOLR1 KAT8 MED12 ACTG1 KCNH1 IKBKG GABRB2 MMACHC GNB5 PHGDH APC2 UGP2 MOCS2 HSD17B4 MTR KCNQ5 IDH2 FGF12 KCNQ2 ALG6 BCKDHB CUX2 MAST3 NRROS USP18 PRPF8 HRAS BOLA3 AP2M1 DNAJC5 EIF2B4 TSFM IRF2BPL GLDC SCN3A H3-3B SCN1B CARS2 CACNA1B EARS2 ALDH5A1 PACS2 CSTB GSS ALG9 BRAT1 KARS1 NGLY1 SNIP1 GM2A GTPBP3 PCYT2 RNF13 NSRP1 EIF2B5 SATB1 PEX3 TMEM222 NAPB UFM1 DROSHA GRIN2D KCNC1 ESAM PRICKLE1 PIK3R2 GABRA5 NPRL3 RARS2 SAMHD1 FLNA TRAPPC12 COG7 GTPBP2 SEMA6B CLN8 STX1B GABRA3 LETM1 WDR62 NBEA GRN DMXL2 ZMYND8 BRAF HEPACAM PGM2L1 IQSEC2 ALG3 SETD1A WDR73 TRAK1 PLPBP TRAPPC6B DENND5A CACNA2D1 ZNF526 PCDHGC4 KCTD7 CDKL5 PRODH PHACTR1 DEPDC5 CAPRIN1 HERC2 ABCA2 TBCD NDUFS8 MMADHC CUL4B PPIL1 EXOC7 FBXO11 BSCL2 AP3B2 KCNQ3 CPLX1 STAG1 DHDDS NAGLU NUS1 MYCBP2 MAGI2 CUL3 GRIN2A SLC5A6 ATP1A1 GABBR2 LIG3 ATP6V1B2 NSD1 HPDL PPFIBP1 KCNC2 GNAO1 PTEN GABRA1 HMGCL RMND1 MLC1 MOGS SLC16A2 GBA1 BSN AFF3 KIF2A RNASEH2B PMPCB OSGEP CNKSR2 GLRA2 CASK RAB18 SCN1A CACNB4 GRIN1 TBC1D2B LAMC3 PARP6 ITPA TSEN54 RORB AP1G1 KCNMA1 LNPK ETHE1 PIGC MDH2 PLAA MTOR DIAPH1 MAP2K1 GNAQ ATAD1 WNK3 SCAF4 ACOX1 SLITRK2
Column: 41598_2024_57976_MOESM1_ESM.xlsx-Sup_3-Supplementary_Table_3; 41598_2024_57976_MOESM1_ESM.xlsx-Sup_3-Unnamed_2; 41598_2024_57976_MOESM1_ESM.xlsx-Sup_4-Supplementary_Table_4; 41598_2024_57976_MOESM1_ESM.xlsx-Sup_4-Unnamed_2; 41598_2024_57976_MOESM1_ESM.xlsx-Sup_6-Supplementary_Table_6; and 1 more

Paper: PMC10987647
